Paper: PMC10882813
Source: Rummagene, which extracts columns of genes from supplementary tables. Genes are given as human symbols even where the study used another organism, and not in the table's order.

Column: 13075_2024_3290_MOESM1_ESM.docx-0-Gene
Genes (9): ADAMTS5, FTO, GAPDH, METTL14, METTL3, MMP13, SOX9, WTAP, YTHDF2
